Paper: PMC12332866
Source: Rummagene, which extracts columns of genes from supplementary tables. Genes are given as human symbols even where the study used another organism, and not in the table's order.

Column: main.nxml-Table_1-Marker
Genes (12): IL17A TNFRSF9 CD4 PECAM1 LAMP2 SELL ACTA2 KLRG1 CXCL10 CD44 CD8A CD69
